Paper: PMC5386578
Source: Rummagene, which extracts columns of genes from supplementary tables. Genes are given as human symbols even where the study used another organism, and not in the table's order.

Column: cddis201787x2.xlsx-Table_S3-CD95L-induced_IR
Caption: Click here for additional data file
Genes (18): SIGLEC9 MMP20 CXCL8 SIGIRR CSF1 IL37 CXCL12 IL19 CXCL11 IL20RB MMP16 TGFBR1 TNFRSF11B THBS2 CCL18 MMP25 MMP19 FGF2

Column: cddis201787x2.xlsx-Table_S3-SASP-Coppe
Caption: Click here for additional data file
Genes (23): IGFBP6 CCL20 ICAM1 CSF2 CCL16 CCL3 PLAUR FGF2 IGFBP2 IL6 TNFRSF1A CXCL1 IL6ST CXCL8 TNFRSF1B TNFRSF11B CCL13 ANG TIMP2 CCL2 PGF MIF IL1B

Column: cddis201787x2.xlsx-Table_S3-SASP-Kuilman
Caption: Click here for additional data file
Genes (21): NR4A2 CFAP61 PTGES FAM131A IQGAP2 CPE VGF ITGA2 GABRA2 ITPKA CCL20 IL6 RPS6KA5 PCNX1 PECAM1 FAM43A TESC CD9 GEM CD55 GMFG

Column: cddis201787x2.xlsx-Table_S4-Top-200_genes_whose_expression_is_positively_associated_with_CD95_in_CIT566_and_MVRM_datatsets_p_e-6
Caption: Click here for additional data file
Genes (183): UBE2D3 ANTXR2 RNF19B TVP23B LRPAP1 HPSE CFD HLA-DMA APOL2 IER3IP1 FDXR PRKAR2B CD74 TENT5C TWSG1 BTN3A1 CRADD ANKFY1 PRDM1 TENT5A DOCK2 HLA-DMB CCL5 SMAD2 ME2 FBXL5 ELL2 IL10RA MDM2 ERI1 WDR41 ECI2 UBA7 MPDU1 HSPA4L TNFSF10 DCTN6 LYSMD3 HLA-DPA1 TARP PCM1 WARS1 ANKRD12 ATP5F1A CCNDBP1 HCST TRIM69 HLA-DRA ZFP91 DERL2 LEPROTL1 SCO2 ITGAL CD274 SGMS1 CYLD SMCHD1 SMAP2 FCHO2 MBD2 CXCL13 SNX2 ATP6V1B2 DRAM1 FECH RAC2 REEP5 VPS37A CD48 APOL1 TIMM21 ABHD3 CARD16 CDKN1A WDR7 HLA-DOA MT2A SPPL2A RNF145 ASAH1 CYTIP ASPHD2 NUDT6 CIITA SGMS2 TNFAIP8 PPP3CB PLCL2 PGAM1 ARHGAP25 CD27 PHF23 YIPF5 NDEL1 CDC50A CD53 LXN MAT2B SGPP1 PLK2 MED11 CCDC68 SOCS6 CSF2RB KAT2B MBP LAP3 HCLS1 HLA-DQB1 KITLG EIF4E3 HLA-DPB1 ATP10D SS18 SGCB RAB8B MED31 CASP7 GNPTAB CD69 NKG7 SLC4A4 DOCK5 TRIB2 RASSF5 NUCB2 JAK2 EDEM1 JKAMP SAMD9L NCOR2 RAB27B BTN3A3 PLAAT4 FAS APOBEC3G RAB27A TNFSF9 MSRA TLR3 IFI16 PDE4D CA2 FLII IL1R2 HERPUD1 EVI2B P2RY10 DOCK10 KCTD9 SARAF LITAF GAS2L1 LYSMD2 TNFSF13 BIRC3 B2M MCUB PTPRC BTG3 RASGRP1 STK17A GZMA SECTM1 SQOR APOL3 SAMSN1 PPP3CC LHFPL2 CD3D DDB2 SEC24D PIAS2 ARHGAP30 MTUS1 TRIM22 RPS27L NDUFV2 ISG20 CD247 TXNDC15 GPR171 CIMAP1B
